Source: Rummagene, which extracts columns of genes from supplementary tables. Genes are given as human symbols even where the study used another organism, and not in the table's order.

Genes (108): DERL1 NPLOC4 FOXRED2 FBXO44 RHBDD1 UBXN10 CALR3 BCAP31 SGTA RNFT1 RNF175 MAN1A1 NFE2L2 SELENOS TMEM67 SYVN1 TMUB2 SVIP DNAJC10 AMFR UBE4B RNF121 YOD1 FAM8A1 RNF5 ERLIN2 TMEM259 PSMC6 UBAC2 HSP90B1 XBP1 SEL1L UFD1 CALR UBXN1 FBXO2 HERPUD1 UBQLN2 SEC61B HSPA5 RHBDD2 NGLY1 CCDC47 CLGN FAF2 STUB1 MAN1B1 ANKZF1 EDEM3 TMEM129 RNF103 SDF2L1 PRKN BRSK2 EDEM2 STT3B FAF1 UGGT2 AQP11 HM13 FBXO27 USP14 OS9 DNAJB12 UGGT1 FBXO17 ERLIN1 DNAJB9 TRIM13 RNFT2 UBXN4 ATXN3 USP13 DERL3 FBXO6 UBE4A CANX AUP1 TOR1A RNF139 ATF6 UBE2J1 GET4 EDEM1 UBE2G2 UBXN8 RNF185 UBQLN1 WFS1 UMOD NCCRP1 BAG6 RCN3 ECPAS DNAJB2 UBE2J2 USP19 TMUB1 UBXN6 MARCHF6 USP25 DERL2 CAV1 ERLEC1 JKAMP SEL1L2 VCP TRIM25
Column: aging-16-205810-s002.docx-0-GENE

Paper: PMC11131990
